Paper: PMC6180441
Gene lists read by software from the paper's tables and supplementary files (Rummagene). Names were converted to human gene symbols, whatever the organism studied; row order is not kept.

Column: 12885_2018_4848_MOESM7_ESM.xlsx-Sheet1-Table_S5_All_genes_from_WGCNA_associated_with_androgen_treatment_Modules_I_II_XIV_XV
Caption: were significantly associated with androgen treatment. Gene lists can be found in Additional file **7**  Table S5. All genes from WGCNA associated with androgen treatment (Modules I, II, XIV, and XV). (XLSX 45 kb)
Genes (107): KANSL3 GSDME SEMA6B DZIP1L NAP1L1 ZNF133 ATP2A1 ACAT1 AMIGO2 ZNF286A TARBP1 SEMA5A QDPR NUP54 ASPNAT LPCAT4 KBTBD6 DIMT1 POLR1C MACROD1 RPS29 NR1D2 MLXIPL ZNF16 KCNK13 BAG4 HAUS5 TBC1D5 NONO SRSF11 NEU3 RPL28 CEP68 ABCA1 RAPGEF4 ZNF766 CNIH3 RHBDF2 CACNA2D3 ARHGEF10 CAMKK1 SOBP PRDM11 DCTD PHYHIP ZYG11A TCF3 CCDC85B KDSR STOX1 FIGNL1 NRM MTPAP MMP10 CHAF1B SLC20A2 RMI1 BFSP1 ZBTB12 POLR1E MSH5 GLIS2 BAMBI NR1D1 NFKB1 RPUSD4 TRIM28 RPS13 SP4 EIF3D NR6A1 KIAA1586 ANKS1B CABLES1 HRK IMPDH2 NFRKB CBX2 GPM6A TAP2 RCBTB2 SNORC TAPT1 KSR2 ENTPD1 DTX4 PRR3 TRIM25 ZNF586 ZNF346 CTU1 GLMN RPS15A PLEKHG4 TBX6 FAM241A TERT FGF1 UTP25 TSNARE1 BRME1 MTURN SERPINI1 L3MBTL1 MOB3C TFAP4 ZNF202

Column: 12885_2018_4848_MOESM7_ESM.xlsx-Sheet1-Unnamed_2
Genes (162): RMND5A SRL ASTL MTA3 METTL14 GDF7 RWDD2B PHF10 AP1AR AGXT TMEM278 MID1 DEPDC5 CX3CR1 RUFY4 DMXL2 DBP NUDT17 DDX6 CSRNP3 FADS6 NT5M WNT3A RASSF5 ZNF782 LGI2 GFRA2 GAS2 SEMA6C ZDHHC22 CAMK2N1 RPL7A LRRC4C ZPBP2 CGREF1 MYO18A EVC RXRG C12orf60 POU2AF1 EPYC ARHGAP9 TMOD2 P2RX1 PIANP TMEM176B EIF4ENIF1 NFKBID LRRC7 LTC4S TRIM45 SLC30A3 RPL37A KMT5C SPNS3 PFKM RPS8 RPL34 STX7 PHACTR1 SMCO3 C14orf93 LIMS2 RAB30 CRYM RPL10A IGSF9 TMEM176A ISLR2 ZNF581 TNFSF8 RPL4 EIF3F SLC12A6 COL16A1 KNG1 SPIN3 GBP4 PHLDB1 CDHR5 LIM2 PDGFRB DIS3L FAM178B MYOZ3 HECA USH1G BBC3 MATR3 LHX4 RPL27A C16orf89 IDS RPRD2 RPLP2 EFCAB11 PCED1B OTOP2 C1QTNF6 PRIMPOL TPR KLHDC8A CLCN2 NUAK2 YPEL1 HADHB CHST13 FAM169A SLC22A25 B3GALNT2 GDF6 RSAD1 CLYBL CXCL12 TGM6 CACNB1 TLK1 ZFYVE9 RDH16 ST7 OSR2 ITGA2B ADAM12 WNT2B CYTH3 RABGAP1L SF3A2 CCNG2 PLA2G2F TAF9B PATZ1 ZNF488 ZNF783 CDH26 TTLL6 RASAL2 KCNJ13 BATF2 SLC25A27 RPL15 EIF3L ZCCHC18 HLA-DOB PLPPR4 ZNF14 FAM171A2 DSEL UPB1 PTPRT GIMAP6 RPL29 LUM EMCN DDIT4L NFAM1 LRRC4B RPS14 ADGRD1 SUGCT FGD3 FAM163B PRUNE1

Column: 12885_2018_4848_MOESM7_ESM.xlsx-Sheet1-Unnamed_4
Genes (391): PRKCH TAF15 SEC14L5 BCL2L1 FOXG1 WDR41 PACS1 ARFIP1 PRPF18 SLC15A2 FITM2 HES2 PLP1 XKR8 CCDC157 SEC24A TIMD4 NLRP12 ZBTB7B ZIC3 SNAP23 UAP1 RNF10 MNMIP1 TRAF3IP2 PCCA TP53INP2 CDC42EP3 BKGD PTOV1 ALDH4A1 C19orf47 COPG1 DNAL1 STEAP4 MPHOSPH9 CTTN WASF2 PHGR1 LIG4 PACSIN2 SWT1 SWSAP1 TSC22D1 MLPH BCL2L2 NCOR1 SEC63 ORM1 MPC2 ARRDC1 RUFY2 SDCBP2 MFAP3 CKB PGC LAT2 FAM219A TESK1 VMA12 SLC39A7 PDIA3 MAD2L1BP MTRFR CRAMP1 UNC13B STS SHROOM3 ARFGAP3 BRICD5 LTAP1 UNC50 GOLPH3 FASN EVI5 MADD MOB4 NR4A1 LRRFIP1 GNB1 TVP23B RASSF7 CCDC160 SFT2D1 G3BP2 SLC35E1 LSS CASD1 ACSL3 BMPR1A SYAP1 SMCO4 SEC11C H2AC21 ASL ADAMTS8 OSBPL2 WTAP CANT1 TUBA3C SLAIN2 SMAP1 TPST1 LYSET NDFIP2 GALK2 DNM1L TMED7 TRPV5 CTBP2 SLC25A42 ERN1 CBLL1 H1-4 H2BC5 WIPF2 MICAL1 SC5D SYNJ1 DXO TMEM121B ALG11 PICALM RAMAC MAP7D1 CHMP5 FBXW11 LIN7B FKBP2 CORO2A SLC26A3 TUBA3E FBXO8 KLK1 CUL5 SPPL2A TRIM36 MESD PDHB TMEM165 VSIG10L TMEM87B DHCR24 ATP1A2 UBE2J1 MTMR6 ARMH3 USP33 ITGA11 GTPBP2 TLR7 PSENEN ERP44 FRK ST6GALNAC1 ORM2 ARMC12 MALT1 NR2F6 COPRS ELMO2 DOLPP1 BPNT2 SLC43A1 VCP CHFR ZNF226 ZNF217 CYP2U1 NFKBIE DNAJC25 DDR2 VRK3 WDR55 FZR1 UBE2R2 PSEN1 SLC35F6 TECPR1 UBE2L3 ABCC4 KLHL29 DOCK8 SLC26A6 MTHFS TMF1 PDXDC1 CSK NUDT22 ZDHHC9 YIPF1 PEX26 DYNLRB1 ALKBH5 FAM168B TMED9 LRRC46 TUBA3D H2AC8 SLC25A30 ADAM9 FBXO42 PPIB GOLGB1 RNF41 DNAJB9 TSPAN13 SAT1 POLB KMT5A B4GALT1 SMS IDH1 TSKU FAM107A COA6 CALR RAB4A FZD5 MYCL TMEM41B IMMP1L IFNGR1 GOLGA2 BAK1 IDI1 PPM1A AKAP10 DUS1L CFL1 VWA3B CROT UGT1A6 SPOP ZNF652 IVL CLGN CAPZB NDUFS8 SLC22A5 ZFPL1 MOGAT2 VSTM2A WDFY1 IFT22 CHKA TMBIM4 LDLRAP1 MTMR12 VLDLR CRK PSMD3 PHF1 DHX29 TPD52 SMIM7 EPS15 GLUD1 SELENOK HERC3 FAM13C CLDN12 HOMER2 DISP2 ATP11B LRP2BP FAM151B PEX10 GOLGA3 RABAC1 HCFC2 RHOU ACOX1 MCM3AP LARP4B CCDC149 ZFAND6 ALPK2 RGP1 CCDC9 SHISAL2A PPP2R5B COX18 TUT7 MICALL1 UBE2M NDRG1 APPBP2 EXOC6 PPP1R7 YWHAE UBE2G1 TCAF1 ITPKC MBOAT2 DYNLL2 ANK1 CSGALNACT1 PCTP PPP1CB ZBTB10 DEDD SEC16A SEC24B HEBP2 STX5 PC YIF1A TMED2 TRIM3 SNAPC3 MSMO1 FAM177A1 TRIM52 NCAPD3 EAF2 P4HB PIERCE2 CRLS1 RYBP SASH1 GPR137C PLXNA3 BBIP1 ZNF579 HS6ST1 MAGEA11 PTPN9 TNK2 TIMM23 ZFP36 VPS53 TUSC3 SOCS2 FNBP1L ANKRD27 ARHGEF37 MAP9 MED19 SLC66A1 PGLYRP2 ZNF589 SURF4 MGAT1 POLD4 WWC1 MTMR14 PGM3 NUP58 TMEM11 PLEKHG2 VPS26B TAB3 HERPUD1 GPR65 EIF2B4 PSMD8 SEC14L2 IFI27L1 CDK2AP2 RIPK4 NUMB C2orf68 LRRC23 IL10RB GABRR1 SLC39A1 PCMT1 SEC31A TMBIM6 RASSF3 AP3D1 MRPL49 STT3A SLC2A3 TMEM79 MSMB CORO1B ABCB6 CFAP221 JAM3 CYTH1 SNX25 CREB3 GCFC2 KL RUNDC1 PJA2 TXNDC11 GHRHR CFAP298

Column: 12885_2018_4848_MOESM7_ESM.xlsx-Sheet1-Unnamed_6
Genes (239): EEF2K SRPRA ACSS2 ABCB8 SLC33A1 GOLGA5 TAF5L SLC25A13 SGK3 TRPC4AP CMAS CD151 CLTC CDYL2 JADE1 NPLOC4 SETD3 ANKFY1 LEPROT MTX2 RREB1 EXTL2 EMC3 PSMB4 PARP12 FADS1 OCEL1 BCL7B SND1 MGAT2 USP32 TEX2 ABCC1 GPT2 HMGCR SNAI2 B3GNT9 MFN1 GCC1 FKBP5 TAF13 NSDHL MBD2 FADS3 UBA1 HMGXB3 ITSN2 COX17 YIPF2 CNN2 EXOC8 PAIP2 PLEKHM1 ACOX3 SLC10A7 CENPN HAPSTR1 LIN52 NDUFB3 B2M TMOD3 MICOS10 JTB PUDP RAB5IF SPCS3 NUP98 ODC1 PREB SPTY2D1 PSMC4 TFG PNPLA8 ALG8 B3GNT2 COG7 BCAP29 GMPPA TXNDC9 GRHL1 DDA1 VAPA AP2S1 COMMD8 CLEC16A STRN3 ABCF3 RAB2B SEC61G USP38 ATP1A1 FAM120A ATMIN DAD1 PANK3 DHCR7 KDELR3 NANS SEC61B ITGB1 COG5 PRDX4 VMP1 RAB35 MTMR2 SERP1 C11orf58 ARFGAP2 FLII IMPDH1 ARAF PTP4A1 BNIP3 MEMO1 DYNC1LI1 BMAL1 STARD4 CYBC1 SLC31A1 NDEL1 KAT2B NTAQ1 SSR3 SEC13 POLR3E ZBTB1 PPP2R3C FDPS ANKFN1 AK4 EDEM1 SNX13 SEC22B SLTM STK17B COPE RALY PIN4 VPS45 MRPL44 ATG101 CARMIL1 ELOVL1 GBA2 JKAMP PER1 TASP1 PLEKHB2 TCAF2 EBP FAAP24 WDR13 ZCCHC9 SNX14 YKT6 LRRC8A GLRX2 CYP51A1 TMEM214 HMGCS1 ZBTB24 TMEM167A LMAN1 KDELR2 KCNMA1 MTOR S100A11 PDCD10 RRBP1 CTNS LAMTOR5 RHOBTB2 KRT10 IBTK ALG2 MYL12A HK1 MVK ORC5 RMC1 CALU YOD1 STAMBP LYSMD3 MTMR9 MAPKAP1 TRIP4 PPP2CB ACAT2 SPATA2 GIPC1 ARL8B KCTD10 QTMAN ARPC4 FASTKD5 MRFAP1 DNAJB14 SLC38A4 SELENOT MAPK7 ST3GAL4 KDM5C ERRFI1 PPP1R15B ZC3H7A JOSD2 TMEM167B CMC2 WNT7B SPRYD7 CES4A RRAS2 DIPK1A COPZ1 DDX59 CASR SLC35F2 ZNRF2 SRP72 IRF3 EGLN1 RAPGEF5 ABHD3 RCAN1 TBX15 SCD UFC1 DBI SLC25A20 TMCO1 GTF2A2 DAP SEC24C USP6NL MMAB LDLR TRAPPC3 WIPI1

Column: 12885_2018_4848_MOESM2_ESM.xlsx-Sheet1-Table_S2_Potential_deleterious_alterations_of_DNA_damage_response_genes_in_prostate_cell_lines; 12885_2018_4848_MOESM1_ESM.xlsx-Sheet1-Table_S1_DNA_damage_response_gene_variants_in_prostate_cell_lines
Caption: used the GATK Haplotyper to identify SNVs validating the DNA variant calls (Additional file **2**)  Table S2. Potential deleterious alterations of DNA damage response genes in prostate cancer cell lines. (XLSX 15 kb)
Genes (12): BRCA2 RAD50 CHEK1 FANCA CHEK2 ATR BRCA1 HDAC2 NBN ERCC3 ATM MLH3

Column: 12885_2018_4848_MOESM9_ESM.xlsx-Sheet1-Table_S7_DNA_damage_response_genes_associated_with_androgen_treatment_in_prostate_cancer_cell_lines
Caption: eight genes were in modules that showed a decrease after androgen treatment (Additional file **9**)  Table S7. DNA damage response genes associated with androgen treatment in prostate cancer cell lines determined by WGCNA. (XLSX 9 kb)
Genes (17): VCP NCAPD3 POLD4 CUL5 PNKP CCNC MTOR LIG4 CENPX FAAP24 UBA1 HUS1 RASSF7 PDS5B TEP1 PER1 POLB

Column: 12885_2018_4848_MOESM9_ESM.xlsx-Sheet1-Unnamed_1
Genes (8): BARD1 TREX2 TRIM28 EYA3 NFRKB MSH5 TERT UVSSA

Column: 12885_2018_4848_MOESM5_ESM.xlsx-Sheet1-Unnamed_1
Caption: filtered the list to include only those which are part of a set of 4**5**  Table S4. DNA damage response genes differentially regulated by androgen associated with Fig. 5a. (XLSX 10 kb)
Genes (12): HIPK2 CENPX SNAI2 LIG4 BCL2L1 PRKCD MTOR PEA15 TRADD CDC14B TFPT GADD45G

Column: 12885_2018_4848_MOESM5_ESM.xlsx-Sheet1-Unnamed_4
Caption: filtered the list to include only those which are part of a set of 4**5**  Table S4. DNA damage response genes differentially regulated by androgen associated with Fig. 5a. (XLSX 10 kb)
Genes (17): KMT5A SWI5 HUS1 UBE2N ING2 NUPR1 TAOK3 POLD4 GADD45B ZBTB1 FBXO31 PITHD1 USP10 MSX1 ANKLE1 NKX3-1 ATMIN

Column: 12885_2018_4848_MOESM5_ESM.xlsx-Sheet1-Unnamed_5
Caption: filtered the list to include only those which are part of a set of 4**5**  Table S4. DNA damage response genes differentially regulated by androgen associated with Fig. 5a. (XLSX 10 kb)
Genes (28): PSMD14 PHF1 HIPK1 SKIL NUDT16L1 RAD9A CIB1 BCL3 POLR2L PPP1R15A ISG15 CETN2 UFD1 PSME4 ZMAT3 KIF22 NPLOC4 IGHMBP2 VCP DDIT3 CRY1 BCL2L2 NACC2 MPG HMOX1 MICA SIRT4 POLB

Column: 12885_2018_4848_MOESM5_ESM.xlsx-Sheet1-Unnamed_6
Caption: filtered the list to include only those which are part of a set of 4**5**  Table S4. DNA damage response genes differentially regulated by androgen associated with Fig. 5a. (XLSX 10 kb)
Genes (17): RGCC APAF1 SPDYA RAD51C FOXO4 MAP2K6 EGLN3 TNFRSF1B IRF7 DDIT4 RCOR1 ACKR3 MAPKAPK2 AXIN2 NUDT16 TFDP2 NEDD4

Column: 12885_2018_4848_MOESM10_ESM.xlsx-Sheet1-Table_S8_DNA_damage_response_genes_in_prostate_cancer_xenografts_and_patient_metastases
Caption: tumor or metastatic tumor. In total, 42 DDR genes passed the threshold (Additional file **10**)  Table S8. DNA damage response genes in prostate cancer xenografts and patient metastases. (XLSX 10 kb)
Genes (8): RFC4 GADD45A RUVBL1 MSH3 RFC2 NFRKB XPA XRCC6

Column: 12885_2018_4848_MOESM10_ESM.xlsx-Sheet1-Unnamed_1
Caption: tumor or metastatic tumor. In total, 42 DDR genes passed the threshold (Additional file **10**)  Table S8. DNA damage response genes in prostate cancer xenografts and patient metastases. (XLSX 10 kb)
Genes (11): COPS8 PER1 POLE POLG2 POLR2J PRPF19 DAXX ERCC4 SMARCA2 TERF1 CCNC

Column: 12885_2018_4848_MOESM10_ESM.xlsx-Sheet1-Unnamed_3
Caption: tumor or metastatic tumor. In total, 42 DDR genes passed the threshold (Additional file **10**)  Table S8. DNA damage response genes in prostate cancer xenografts and patient metastases. (XLSX 10 kb)
Genes (34): CHEK1 RRM2 EXO1 CDC25A H2AX CCNA2 CCNB1 FANCB NCAPG2 BRCA2 DLGAP5 NCAPH TIMELESS FEN1 NCAPG UBE2T TOP2A FANCG NEIL3 FAAP100 ANKRD52 SLX1A BRCA1 PARPBP CCNB2 ASF1B SLX1B DCLRE1B TYMS BRIP1 MEN1 TRIP13 FANCA POLQ

Column: 12885_2018_4848_MOESM10_ESM.xlsx-Sheet1-Unnamed_4
Caption: tumor or metastatic tumor. In total, 42 DDR genes passed the threshold (Additional file **10**)  Table S8. DNA damage response genes in prostate cancer xenografts and patient metastases. (XLSX 10 kb)
Genes (8): POLE POLE3 NCAPD3 ATRIP CCND2 FANCC POLD2 EYA1
